Paper: PMC9822106 (part 76 of 178)
Source: Rummagene, which extracts columns of genes from supplementary tables. Genes are given as human symbols even where the study used another organism, and not in the table's order.

Column: pcbi.1010761.s009.xlsx-Epi_GEMs-V1507
Genes (46): TRIM41, TYW5, NOTCH2, PRR14L, RARA, MAU2, ASB7, SLC18B1, PATJ, H4C3, ENO3, TCOF1, WDR54, MDFIC, CHN2, MBD6, CDKAL1, OPA1, C6orf136, HSPA1A, TMEM120A, USF1, CDKN2AIP, ACAT1, DHX40, FBRS, DRC8, CXCL16, PDS5B, SLC16A7, QRSL1, PIP4P2, RPTOR, GDPGP1, LAMB2, SNAPC4, SEMA6B, IL33, FKBP15, ZNF417, SMNDC1, KLRD1, MAN2A1, WDSUB1, SCAF8, FAM184A

Column: pcbi.1010761.s009.xlsx-Epi_GEMs-V1508
Genes (49): BMAL1, SLC25A40, RAB3GAP2, TNRC6A, MYO6, ABHD10, NOSTRIN, NUFIP2, MT1G, ANKMY1, CNTNAP3B, FAM53B, FXYD6, ANKZF1, BTN2A1, EPCAM, CHSY1, EPAS1, GOLPH3, RFFL, SPMIP4, ZNF275, VPS53, STRIP1, NFYA, AFF1, HPSE, ZNG1B, TUBB2B, MZF1, ZFAND4, ETFBKMT, DDX60L, PPIL2, TTYH3, ZNF678, PHACTR1, PRPF3, ETV3, BANP, ATF7IP2, DNAJC27, SPAST, NBEAL2, MED13L, TSLIG3B, DHX30, ZNRF1, GIGYF1

Column: pcbi.1010761.s009.xlsx-Epi_GEMs-V1509
Genes (44): SHD, POLG2, SF3A1, ZNF397, ZSCAN5A, SDE2, LMBRD2, MCM9, POLL, USP28, MAFK, FHOD1, ZAP70, SGTB, RAB20, CRTC3, TSLIG3C, RPS29, MYL1, ERCC6, AKTIP, SEMA3B, FBXW4, SVIL, MRI1, RAF1, TMPRSS6, LRRC8D, ZNF684, SGSH, FBRS, PURB, LHPP, ZNF780B, EDEM3, RAD51D, SNX10, SESN2, STX16, PPP1R21, FHIP2A, ATOSB, RALGAPA1, RPS6KC1

Column: pcbi.1010761.s009.xlsx-Epi_GEMs-V1510
Genes (47): SPINK5, LY86, TENT5A, MYL11, ZCCHC2, SPG11, EID3, PPP1R3B, ZNF83, SEMA6B, TOPORS, LPCAT1, KDM5C, ZKSCAN1, ARHGAP17, FANK1, EDRF1, CNKSR3, IL17RB, SSBP2, TASOR2, MEF2D, SLC35A3, JADE1, GCA, TET3, CAPS, FAM217B, SSBP3, PRKCQ, ZNF641, BCL9L, EED, ZNF383, RANBP6, ZNF544, SMAD4, RNF144B, SENP7, RABL2B, PNPLA8, BANP, ADAMTS6, SPINK2, MTMR6, APAF1, FADS3

Column: pcbi.1010761.s009.xlsx-Epi_GEMs-V1511
Genes (44): ZNF784, SUPT6H, OSBPL10, ZNF248, NUP153, DICER1, ATXN7L3B, GTF2IRD2, WWTR1, TNRC18, APC, SLC16A13, EML3, NABP1, ITPR2, SUSD1, ZNF557, CEPT1, ZNF564, MBD6, GALNT7, GARRE1, E2F3, BOD1L1, AGK, ACAA2, FRAT1, INO80B, PDS5B, SFXN3, NDOR1, SEC23A, AARSD1, SHPRH, HTRA1, ANKRD36C, IGF1, RAB9A, PPTC7, DSE, ARHGAP17, POLL, SETBP1, GNLY

Column: pcbi.1010761.s009.xlsx-Epi_GEMs-V1512
Genes (44): NUP98, NACA2, CAMK2G, ZNF585A, SETBP1, FSAF1, ABCG1, LILRB1, IP6K1, UNK, NAF1, LYG2, DIS3, INTS15, DHRS9, NINL, USP21, FANCA, ARFGEF1, CRY1, ATXN7, PPP1R3E, NBPF14, MICA, USF1, PATL2, FAM193B, RPUSD2, TNFRSF10A, PEX26, ZYG11B, AKAP10, PPP4R3B, SNX14, ZNF689, PLOD2, RELT, PAPOLG, ZNF385A, RAPGEF2, DUSP16, FNDC3B, TNFSF14, CRADD

Column: pcbi.1010761.s009.xlsx-Epi_GEMs-V1513
Genes (46): HDAC10, PUM1, DUSP14, ACSS2, SST, ADAP2, NREP, NISCH, HYCC1, RAB11FIP1, CXCL12, CALHM6, RHPN1, POFUT4, AKAP11, ARID3A, ZBTB14, RNF44, SPRY1, RPTOR, CUTC, PSAP, RPRD1B, TEPSIN, BANP, SORL1, RUNDC1, MARF1, DNAJB1, GNA13, SLC35E3, R3HCC1L, ZNF830, TRIM8, HMGCR, BRCC3, CXorf38, PRCP, ZNF514, ARMCX3, FGFBP2, TMEM107, RBBP5, C3, IL13RA1, CALCRL

Column: pcbi.1010761.s009.xlsx-Epi_GEMs-V1514
Genes (47): C1orf174, ZNF26, RANBP6, GLUL, KLHL9, TSPYL4, RPS6KC1, HASPIN, CLIP4, MRPS31, FBXW8, TOP3B, AMTN, PIK3C3, C12orf75, TRMO, MLXIP, SEC23IP, TMEM88, ATG9A, PUS10, CPPED1, MCM9, EFHC1, UGGT1, CYSLTR1, S1PR3, DIS3L2, KHDC4, TRAF5, MYLIP, SETBP1, NINL, LPCAT4, FBXO44, IKBKE, ACOT4, TNFRSF10D, TNPO3, MAN2A1, SYNM, ITPK1, FAR2, PHKA2, SUPT6H, SRGAP2C, OLFML2A

Column: pcbi.1010761.s009.xlsx-Epi_GEMs-V1515
Genes (45): MILR1, MXI1, ITPRIP, IP6K1, EXTL3, SLA2, MTMR4, ZNF551, MAGIX, CAVIN3, TCTA, COG8, TPK1, SOCS5, TMEM143, UNC119, ORC4, AP1G1, INPP5F, VPS36, MFAP2, ZNF407, YTHDF3, POM121C, TUT1, C2orf69, MYD88, MINDY2, ATP11A, SPRTN, ZBED5, ARMC5, CCNG2, HSPA1A, STAU2, CKAP2, SMG5, QRSL1, MED16, ATF2, SETBP1, MPZ, DMXL2, LIPT1, PTPN12

Column: pcbi.1010761.s009.xlsx-Epi_GEMs-V1516
Genes (46): AKAP8L, ZNF512, NFKB1, MARK2, ARHGEF37, ZNF790, TAF3, AP1M1, CENATAC, ZNF83, TMLHE, NHSL2, SAMSN1, BMI1, PHKG1, SERF1A, STK38, YTHDF1, ZNF7, SMPD1, TMEM60, CDKAL1, FBXO42, RBM12, UBA1, MTMR9, SLC38A10, MESP1, SCN1B, ZFYVE16, ANKS3, NUAK2, NRF1, ZNF778, PILRB, GMFB, RIN2, STK39, HAUS3, LPGAT1, SHC1, POLL, LRRC8C, NRDE2, MAP3K1, TRIP12

Column: pcbi.1010761.s009.xlsx-Epi_GEMs-V1517
Genes (42): CLEC2D, MAFK, MYO15B, JCHAIN, CSF2RB, TTC39B, AP5B1, RFTN1, CES2, IGFBP3, FICD, ZZEF1, CUL3, WNT10A, PELI2, SLC25A44, BCL2, BTN3A3, SLFN12, C2, SIRAL2, VPS13B, PRRC2B, LIMK1, ULK2, CNNM2, ANGEL2, ZNF544, SFR1, S100A13, ABCC1, GARRE1, SEC24A, MBD3, IQCB1, CLDN3, DCAF16, KLHL3, RABGEF1, H2BC21, TULP4, GADD45B

Column: pcbi.1010761.s009.xlsx-Epi_GEMs-V1518
Genes (47): WDR11, PM20D2, TFRC, HTT, MBOAT7, AKR1C3, SCLT1, FANK1, CD83, CLDN14, THAP12, RGCC, SCYL3, ENTPD4, KIF19, ZNF212, RAB1B, COL5A2, KBTBD7, ZFHX3, TRRAP, EPS15L1, SMC1A, ANKS3, NSMAF, RENBP, RASA4, MMP13, TPM1, ZNF74, UBE4A, RNF216, CSNK1G3, ERMP1, FBXL17, ZSCAN5A, STAM, CEP170, CYTH3, CDKN1C, SUPT6H, SOS1, ISG20, PPFIA1, TTPAL, DNAAF9, ZBTB24

Column: pcbi.1010761.s009.xlsx-Epi_GEMs-V1519
Genes (43): WDFY2, KHDC4, OSGEPL1, MMGT1, ZBTB24, ITIH5, SLC10A7, GARRE1, SULT1A3, GALC, ENTPD4, PPM1F, RAB3GAP1, PITPNM2, STK32C, ATP5MGL, TMEM41B, ANO6, QRICH1, ELP2, HCFC1, SYNE2, BTAF1, XPO7, KIAA0825, DYRK2, VWA1, DUOX1, PDS5B, HEXD, QRSL1, AGO3, NBR1, GGA2, HYCC1, EFR3A, USP33, NAPEPLD, GPAT4, ZCCHC7, STX17, HELLS, CDKN2AIP

Column: pcbi.1010761.s009.xlsx-Epi_GEMs-V1520
Genes (46): VHL, CDS2, SPRTN, STX11, NREP, NEK4, RALGDS, FBLN1, FRMD8, HIF1AN, ASNSD1, ASCC3, BLTP1, NCDN, VPS13C, HIP1, POLRMT, NAP1L2, INTS4, VPS13D, HTT, C1orf174, DDHD2, DOT1L, SPHK2, YTHDC2, SBNO1, EFNA5, ZNF440, RREB1, DHX40, ARID3A, RAP1GDS1, ZEB2, PDE4A, RHOBTB3, AMPD2, ANKRD36B, NCK2, XIAP, ACOX1, SFRP2, HEATR1, ZNF814, CNTRL, TFPI

Column: pcbi.1010761.s009.xlsx-Epi_GEMs-V1521
Genes (46): ARID4A, PTGER2, ZBTB48, MGRN1, KDM4C, PCID2, TMEM209, BAZ2B, STK38L, SSX2IP, SFN, PROSER3, XIAP, FAM76B, FBXO42, E2F3, ADAM28, ZDHHC18, RRM2, ATP2B4, BEX4, CKAP2, RYBP, NUP153, ZNF284, ZNF766, PHF3, LPCAT2, DENND6B, CDKN1A, GTF2B, VNN2, PHLDB3, C2orf68, FCSK, MAML2, CHKB, ADGRE2, FRAT2, SMARCC2, TBCD, ADGRG1, KCNQ1, TRPM7, CTTN, MARCKSL1

Column: pcbi.1010761.s009.xlsx-Epi_GEMs-V1522
Genes (43): GDF10, RCOR3, TTYH3, PHC2, ABCD1, ZNF800, HMGCR, ELK3, IL32, RANGRF, MEX3C, SLC38A7, ZNF747, RNF41, UIMC1, TMEM87B, FBXO38, AKAP7, APOOL, PCYT1A, PLIN2, CEACAM1, ARRDC4, SERINC5, EHMT2, DUSP6, ZBED5, ZNF692, IPO8, CBX4, MAP3K14, WHRN, ITPRIPL1, GIGYF1, TPRG1, PDPK1, RAD17, COX18, SLC38A10, MAP3K5, RNF38, LTBP4, GNG7

Column: pcbi.1010761.s009.xlsx-Epi_GEMs-V1523
Genes (47): KMT2D, ASPM, SLC9A6, IL4R, PPTC7, HOPX, QRICH1, OMA1, SMOC2, DMKN, CHD7, DENND11, TLNRD1, MMGT1, KDM3B, RNF214, ZNF224, LRCOL1, TGFBI, GSN, GTF2H2, MKNK1, ECHDC2, TRIM25, DERL3, LPAR2, GSE1, ETV3, TANGO6, SMARCD3, MED13, ZNF570, ZNF678, B4GALT5, RBM48, TSPYL2, MTM1, ERRFI1, CMTR1, CASD1, AMMECR1, SYS1, RUNX3, PRPS1, HNRNPUL2, PIK3C2B, SLC6A16

Column: pcbi.1010761.s009.xlsx-Epi_GEMs-V1524
Genes (45): ZNF564, TMEM140, PPFIA1, ZZEF1, TUBGCP5, ZNF37A, BCDIN3D, EPHA2, TTC39B, ZNF317, TMEM154, TMPRSS11B, MPHOSPH9, CDK10, GCC1, ZFP90, ZDHHC18, SECISBP2L, SCAI, ZNF792, ZNF263, AP3M2, ISG20L2, B3GAT2, APOBEC3H, PRKCD, AXL, PLVAP, OXR1, TMEM116, WIPF3, CRTC2, ZMIZ1, ZBTB1, ACOX1, TMEM120B, TMEM209, INKA2, POGLUT1, CCPG1, BCL11A, GLE1, SESN2, PIK3R1, HGS

Column: pcbi.1010761.s009.xlsx-Epi_GEMs-V1525
Genes (41): SEC24C, TPRG1, SHLD2, POLM, AK9, CMTR1, JDP2, RASSF7, ZNF765, FKBP11, IFT38, SIPA1L1, ITPRID2, PTPN9, TNRC18, MORC3, KBTBD2, CNEP1R1, USP20, SEMA4F, MED1, LAMB2, ZBTB37, C1GALT1, NAPB, SPHK2, TRIB3, FEZ1, INPP4B, DENND1A, H2BC15, TRAPPC2, CGRRF1, LYPLAL1, NBPF15, SEMA6A, CCDC32, ISG20L2, TSLIG3B, ANXA1, LDLRAD4

Column: pcbi.1010761.s009.xlsx-Epi_GEMs-V1526
Genes (45): NOTCH2, AKAP17A, UBE3D, OTUD7A, DPYSL2, ZBTB21, ASAP1, DHRS3, ARSD, FURIN, RBM45, JMJD6, KIF3A, HBA1, CD55, RHBDD1, MRPS31, NAMPT, SMPDL3A, RPS29, FMO4, PGAP3, RNF6, MARCKSL1, MIDEAS, MMP14, C2orf68, NCOA7, ANKRD17, LRCH3, NAPEPLD, FGFR1, POLRMT, R3HDM1, LHPP, CCDC30, HNRNPLL, GABARAP, TPM1, G2E3, CAMK2G, AKT2, ANKRD49, ADA, ANKRD27

Column: pcbi.1010761.s009.xlsx-Epi_GEMs-V1527
Genes (45): C20orf204, HDAC4, RNF103, ARL14EP, ZBTB10, TCEANC, CPD, AKAP8, FAXDC2, SMIM5, SNRK, ZNF652, TMEM191C, BST1, GTF3C1, TSPYL4, SMG6, SDCBP2, CFAP410, CAPN7, ZZEF1, CAPN15, CTBS, YJEFN3, PCNX1, NIBAN1, DNAJC13, TOP2B, CXCL2, SAMTOR, USP25, ADGRE2, CDADC1, PTPN9, DHX30, IRF9, NEXN, SH3YL1, C11orf71, ARID4A, RNASE7, MRPL1, VRK3, PDLIM4, PPP1R9B

Column: pcbi.1010761.s009.xlsx-Epi_GEMs-V1528
Genes (49): IGFBP5, CLDN14, TIGD7, CIPC, SLC17A5, SHLD2, RARA, CDAN1, PHC2, GEMIN7, MPZL2, GPD2, SLC30A7, KLHL28, PABPC1L, GM2A, LIMD1, ANKFY1, BRAF, PURA, SMCHD1, ANKRD49, ARHGAP17, ACER3, ZNF461, RFX7, MYSM1, FILIP1L, ACSM3, NRGN, ZNF284, DNAJC16, SENP3, WHRN, TRAF1, PLEKHM1, HAUS2, MAPRE2, EID2B, KMT5B, ZNF33A, FMO4, CHML, SELENON, ADPRM, RALGAPB, RNF41, RAB11FIP1, VTI1A

Column: pcbi.1010761.s009.xlsx-Epi_GEMs-V1529
Genes (44): ZNF33A, TEPSIN, KIF2A, YTHDF3, PNPLA8, PRKAG2, COL12A1, LTN1, IFFO1, FLCN, ZNF324, CGAS, KIF13B, RCOR1, NEO1, HELQ, CD59, ZNF160, VPS13C, PPM1N, OTUD1, RHOB, PWWP2A, AP1S3, PUM2, DSC2, S100A4, VPS13A, KRIT1, CHM, DPYSL2, TBC1D10B, CYB561D1, UBN2, FAM193B, SOS1, IKBKE, DAPL1, GNL3L, LEMD3, KAT6B, PTGR3, HOPX, MAP2K4

Column: pcbi.1010761.s009.xlsx-Epi_GEMs-V1530
Genes (41): LAMP3, TGFBR3L, HSD17B7, NADK, MEMO1, RGS16, CCR10, INPP5B, FBXL17, SPRR3, ZFAND2A, SLC8B1, BCL9L, FGF7, CRTC2, SLC25A42, KCNK6, IL1RN, DPF2, RNF44, MAP2K4, SELENOM, CCDC71L, APPL1, STXBP6, ZNF626, FAM13B, TMEM91, TMEM255B, CAMK2D, IL1R2, SPG11, XYLT2, RBM48, MYL5, ZNF84, PGF, ABAT, RBM12B, IREB2, ARHGAP17

Column: pcbi.1010761.s009.xlsx-Epi_GEMs-V1531
Genes (40): ACCS, TMEM245, SMKR1, KIDINS220, TMEM267, TMEM120B, NAA40, DPP8, KDM1B, ZNG1E, RAMP1, APOBEC3G, MDM2, LRRC17, ICA1, PSD4, IL18R1, ATXN2L, ZFP90, LIPT1, HCAR3, JMJD6, MIS18BP1, RCAN1, SEC16A, HUS1, BBC3, RNF130, SPMIP8, SPIDR, FMOD, THAP1, SERPINH1, ZNF136, CCDC28A, IFIT5, PLEKHA2, ZNF362, LYSMD3, TMEM181

Column: pcbi.1010761.s009.xlsx-Epi_GEMs-V1532
Genes (48): H2AC6, PCID2, JAML, VTI1A, LMO2, GLYR1, BRWD3, PFKFB4, CHD7, CLSTN1, CCNB2, RAB29, RANBP9, NPEPPS, NCAM1, KMT5B, MADD, TRAPPC9, CRACR2A, ABL2, CTSV, HERC5, UPP1, SLC15A4, PELI1, METAP1D, ITPRIP, PATZ1, SCPEP1, ETV3, IGSF8, MON2, RNASE1, ASAH1, DDX3Y, OBI1, SEC24C, PRKD3, TTC32, CYB561D1, CA9, CDKN1C, SLF1, TANGO2, CAMK2D, PGGT1B, PTGR3, DMXL1

Column: pcbi.1010761.s009.xlsx-Epi_GEMs-V1533
Genes (43): RPS6KB1, GABARAP, RRN3, ZNF92, STAM2, GPRC5A, AGER, NRDE2, CAMK2G, BBS9, AP5B1, HTRA3, CMTM2, PPP6R1, TSPAN1, RABL2B, RAD54L2, ZNF682, MLLT10, SETX, JARID2, ZNF350, TUBA1A, EHMT2, MYO6, TAPBPL, MIEF1, RASSF3, RBM45, PSD4, CD96, IL1R2, ZNF865, PDS5A, BMI1, LY75, IER5L, REV3L, CLASP2, SYMPK, NPRL3, SDC2, ARMCX4

Column: pcbi.1010761.s009.xlsx-Epi_GEMs-V1534
Genes (44): ATP6V1A, SLC39A10, TNIK, UGCG, GIMAP7, PARP12, NFIB, MSL1, BCL3, ZNF280C, ACP5, ZNF480, TOX2, EAF1, PLEKHA1, MBNL3, AKNA, NFATC2IP, AP1S2, ADAM19, DNAJC5, RCBTB2, CPQ, WDSUB1, NRF1, KIF3A, ZFP90, IL4R, FAM53C, METTL17, TET2, ZNF264, ZNF169, CIART, FCN1, ZNF257, KAT6B, POLR2A, BRD9, OTUD5, NRIP1, CAPN15, FRS3, OTUD7B

Column: pcbi.1010761.s009.xlsx-Epi_GEMs-V1535
Genes (46): EFR3A, FCHSD2, PIGA, CARNMT1, RERE, AKR1C1, ATP6V1A, ACSL1, PECAM1, KLHL9, SPARCL1, SBF2, MAP7D3, POLM, RBBP5, THAP5, SWSAP1, PPM1D, AP1AR, IL6R, SBNO2, ANKZF1, MAN2C1, USF3, PRR4, NKRF, ZNF316, TMEM62, MMP17, FHIT, IQSEC1, JAG1, WWC3, CARS2, ATG14, SETD7, NAAA, TET2, CES1, FGD3, ORC4, MYO1F, NSG1, RBM48, SH2B1, MLKL

Column: pcbi.1010761.s009.xlsx-Epi_GEMs-V1536
Genes (47): SPINK6, ZNF587, PRKCQ, DIS3, PRRC2B, KRT78, PARP10, NCALD, LRRC8B, CCDC28A, ASXL1, AP4E1, CCP110, CTBP2, TMEM87B, KDM2A, RCBTB1, KCTD2, SAXO6, ZNF836, SESN2, RGPD5, KAT8, RNF111, LRRC14, ZNF91, PPM1F, ZNF160, ARMH3, TTLL3, TMEM140, PTAR1, TTC22, SH2D3A, BTAF1, LCORL, PPP4R3B, USE1, ATOSB, PRKAG2, SHISA2, INKA2, TTC21A, TRAPPC11, ZNF275, AP1G1, ACTA2

Column: pcbi.1010761.s009.xlsx-Epi_GEMs-V1537
Genes (47): YTHDF1, KAT8, LCAT, CLIC5, ARHGAP27, NPEPL1, SETD1A, ISG20L2, SEC16A, TOGARAM1, MED16, BMP2K, ZNF92, RAMP1, RRN3, RAB3GAP2, ABCC1, ST6GAL1, R3HDM1, MAP4K5, COL14A1, USP11, ALG13, FBXO44, IFI44, IL6, LRRC37B, MNMIP1, AQP1, BLM, TRIP12, USP7, MNT, PRR5, BORCS6, ACTG2, VPS54, ZC2HC1C, AKAP7, DDHD2, CCL3L3, ANKRA2, MEF2A, POC1B, LCOR, CYB5R5, WWTR1

Column: pcbi.1010761.s009.xlsx-Epi_GEMs-V1538
Genes (44): PHF6, D2HGDH, ENTPD4, TRPM7, HELQ, XYLT1, RIPOR2, SRGAP2, HCFC2, SIPA1L3, WDR83, CABIN1, ATG16L2, ZBTB48, GIGYF1, NPHP3, MPP1, SELENOP, IKBKB, P4HTM, CCL5, HOPX, ARID4A, MAPK8IP3, DGCR8, ZBTB1, DCP1A, NPPC, SMG5, CSGALNACT2, SLAMF7, CASC3, THBS1, NIBAN2, HAUS3, ADNP2, ZFYVE27, SLC2A11, TMEM170B, PDS5A, CAAP1, TRIM23, UPP1, OXSR1

Column: pcbi.1010761.s009.xlsx-Epi_GEMs-V1539
Genes (46): RASD1, HACD4, MAP3K7CL, BBS2, ALPK1, FEM1A, PCYT2, ZNF44, FABP4, TFCP2, UBAP1L, NEU1, ITFG2, KRTDAP, ZNF775, PWWP2A, ZNF248, SERPINB13, FOXP4, HIF1AN, LAYN, PCSK1N, ZNF8, HIRA, ZNF324, RAB20, TMPRSS11A, ZNF33A, SAMD8, ZNF426, SLAMF9, ZC3H18, POGK, CSNK2A2, MICAL3, UBXN11, CCDC88B, F3, GMIP, KLC1, GRAMD4, CD300A, GPR137B, KMT2B, SELENOO, ZNF445

Column: pcbi.1010761.s009.xlsx-Epi_GEMs-V1540
Genes (43): RANBP6, MLYCD, SETD4, GNG2, USP38, TRAK2, GTF3C1, PLPPR2, PATL1, IL13RA1, ZNF254, ESYT2, MICU2, MAU2, ZNF747, MYH11, PRKAR2A, ARHGEF2, GPX3, C1orf162, RAD17, TUBGCP4, LTA4H, SOSTDC1, FBRSL1, SNAP47, SMARCC2, FHOD1, SRBD1, IFRD1, PDLIM4, EBF1, SLK, CDK1, OBI1, LRIF1, MAP3K11, NAIF1, S1PR2, NCK2, DGLUCY, LAMC1, KIDINS220

Column: pcbi.1010761.s009.xlsx-Epi_GEMs-V1541
Genes (45): ZFP91, KDM1B, MCPH1, FILIP1L, HAL, MLLT6, IGSF8, ZNF420, TCHP, ATXN2L, NBN, CCDC18, FAM53B, ATXN7, TNFSF12, BLM, TGFBR3, SLC40A1, CEP85L, TRPS1, ZNF799, FAM111A, TRIM11, DPYSL2, DES, LMBRD2, RUNDC1, ZNF554, RHOU, TUBB2B, DENND4C, PHF8, PPP1R3D, NAA25, BRD9, TENT4B, TNRC18, MAOB, PTCH1, EPC2, MICU2, MAML1, SIMC1, PPP1R21, PIAS2

Column: pcbi.1010761.s009.xlsx-Epi_GEMs-V1542
Genes (47): TBP, TANGO2, TNF, RAB3GAP1, FAM184B, PCYT2, TNIP3, MED13, ACSF3, SCG5, MMP19, PRKD3, DENND5A, OMA1, TMUB2, CXorf38, ZRANB1, CYB5D1, SMG5, LTBP4, ARPIN, RABL2A, TM7SF2, NUP58, P2RX5, KDM5C, ASNSD1, PLAUR, EMP1, UQCC5, ZNF18, HMGCR, ZNF124, GADD45G, ICE2, RRAGD, GPALPP1, AIF1, OTUD7A, SMCR8, SLC39A8, NUDT16, UBE2G2, ARHGAP11B, ERMAP, BMI1, PTPN9

Column: pcbi.1010761.s009.xlsx-Epi_GEMs-V1543
Genes (47): EGR3, FBXO34, XPC, VPS39, HUS1, VPS11, RAB2B, KIN, DNAJC16, PCGF3, FAR2, UGCG, ADNP2, KLHL26, SLC39A10, FAM76A, IFFO1, KCTD20, SUPV3L1, THEM4, KLF9, SLC38A7, CAPN7, TPK1, WBP2NL, ZNF224, PUM1, CD2, VPS52, MAVS, ZNF787, HERC2, CREB1, SPTLC2, PRKACA, TMEM170A, CATSPERG, GSE1, CCDC57, KCTD21, GPHRB, ZHX2, EPS15L1, SLC10A7, ADCY7, CNNM2, RAP2C

Column: pcbi.1010761.s009.xlsx-Epi_GEMs-V1544
Genes (44): ERCC6, CNOT6, FBXW11, CEP85L, FBXL3, SAMSN1, NQO1, FIG4, VRK3, GALNT7, COL5A1, NSMAF, FEM1B, DAPK2, PPP6R1, CDK13, EXOC1, NUDT16, D2HGDH, ING3, AP5Z1, ZNRF2, AK9, ZNF212, RIC1, GCH1, RAB21, STAM, SAA1, ADAM19, POLR3A, TOB2, AGK, ATXN7L3B, HMBOX1, SOAT1, AP3S2, UIMC1, GCLC, PARP6, ZNF800, AKNA, ZNF227, DDX60

Column: pcbi.1010761.s009.xlsx-Epi_GEMs-V1545
Genes (45): CPEB2, DBT, PASK, LYL1, CPNE8, IER5L, KLC1, SPATA20, ARHGAP26, PYROXD1, VPS13A, OTUD1, EXTL3, LTA4H, ZFYVE27, FASTKD5, UBR3, LPCAT4, POLI, IFT38, SORBS2, EEIG1, NXPE3, NOCT, IL36G, PPP6R1, NDOR1, IL11, KLHDC4, TMEM91, SRF, TMLHE, DDX51, XPO7, MALT1, ANGPT2, NR2F2, EHMT1, SPHK2, CCDC71L, WDR82, GSK3B, CDCA7, CRTC1, NIBAN2

Column: pcbi.1010761.s009.xlsx-Epi_GEMs-V1546
Genes (41): ANAPC1, MTA2, HYCC1, SNX18, PIGG, INTS4, QRSL1, ANK3, DHX34, TTC7A, POGZ, BNIP3L, RAB27A, SNIP1, ACTL8, ERCC5, AGO2, SMG5, DMTF1, BRD9, ZNF707, ACYP2, FEM1C, KRT15, RANBP6, GALNT6, ZNF264, ATG2A, USP11, MIIP, RBM27, ENPP2, PDLIM3, USP28, FBLN5, MR1, CTTN, RUFY1, HBA2, MED13L, RANBP10

Column: pcbi.1010761.s009.xlsx-Epi_GEMs-V1547
Genes (43): ENPP4, SLC39A8, REV3L, SUPT20H, RASSF7, MLXIP, NCCRP1, SECISBP2L, SNX14, ZNF526, HEY1, OXSR1, NEIL1, EHMT2, VPS26B, GBP1, RAB3D, SETD1B, MOB1B, GSE1, ZFHX3, ARHGAP12, CARD11, AFAP1L2, SEMA4A, FUOM, PLCB2, VPS18, TMPRSS11E, PDE3B, PLEKHM1, HFE, FBXO38, SBF1, ZNF524, VIPR1, PIK3C3, KDM6A, XIAP, WDR82, PWWP2A, RAD51D, DYRK1B

Column: pcbi.1010761.s009.xlsx-Epi_GEMs-V1548
Genes (46): PTCD3, GALNT10, ACYP2, FLCN, CAMKK2, TRIM23, RRAD, DDHD1, N4BP2, ANKH, WDR6, AMT, POLG2, CXCL10, PPP3R1, TAB3, MTREX, SETD5, PLCL1, ARHGEF3, SPATA6, ZNF296, PPP1R3D, RND1, PPP6R2, C2, NAA40, DYRK1B, TTL, TNKS, CCDC80, GALNT1, ITPR1, TSHZ2, BTBD7, ZBTB43, ITFG2, FAM110D, MICAL1, ARID1B, BLOC1S6, SEMA4A, RBM48, STK36, VMAC, FOXJ3

Column: pcbi.1010761.s009.xlsx-Epi_GEMs-V1549
Genes (49): OTULIN, TTC31, IKBKB, PGM2L1, NSUN6, CIDEB, SAMD10, PAN3, MYO5A, BLTP3B, SMIM1, C1orf162, DDHD2, CTDSPL2, PBRM1, ZRSR2, LRRC8B, CCND2, ZBTB35, BCAS4, MYB, CAPN7, RAB4B, TMEM41B, NISCH, AARSD1, USP4, MARF1, ANKRA2, ZNF652, TOR4A, IL17RA, GRK5, PHTF1, ATAD2B, MPRIP, DTX3, ATXN7L3B, MED14, ZNF101, SYT11, GNAQ, SPSB2, MCM3AP, ZNF440, FXYD6, PLCG1, SIDT2, EPM2AIP1

Column: pcbi.1010761.s009.xlsx-Epi_GEMs-V1550
Genes (47): FAM111A, RCHY1, IL36G, PBX3, CWF19L1, XPNPEP3, GATAD2B, ANKMY1, FXYD1, ZNF544, TBC1D20, ATG13, ABHD14A, TNFSF10, RBM27, RAB33B, POSTN, ABCD4, C11orf71, RPUSD2, NEK7, DNAJC27, GCHFR, CNKSR3, CFB, ZBTB21, LYNX1, HSPA1A, TFPI, PARP4, ARB2A, KLK1, DDX10, CYTH3, SC5D, PSD4, HS3ST3B1, ZBED2, INPP4A, STK26, MTMR3, BEX2, CPQ, SLC60A2, MZB1, NEK5, FAM76A

Column: pcbi.1010761.s009.xlsx-Epi_GEMs-V1551
Genes (40): B3GNT5, TMTC2, TMX3, NBAS, ZSCAN26, DRC12, TMEM127, PBX4, CLU, TCAF2, VPS13A, SYMPK, HIP1R, INPP5F, EPS15L1, KDM5D, PTCD3, KRT75, OSCAR, RBM48, PPM1F, VPS8, TRIM52, ALG12, PLEKHO2, SPTBN1, CACNA1A, ANKZF1, PRMT2IP, ZNF585B, NMT2, SBNO1, PRKD3, PLAC9, TLE3, SLC17A5, LYRM9, RAPGEF2, PDK1, CMPK2

Column: pcbi.1010761.s009.xlsx-Epi_GEMs-V1552
Genes (43): FHIP1B, THBS1, ZNG1E, PRKAA1, BAG5, USP7, LEMD3, AKNA, TCHP, AP5Z1, C9orf72, SEC24B, NIN, ISG20L2, RNGTT, AP1S2, DOP1B, PCMTD2, CNOT6, SHLD1, ZNF92, ZBTB11, NAP1L5, ELF4, RBM12B, ITGA5, RRAGD, SGSM3, CLEC2D, LRRC8C, COL6A1, LTN1, CAV1, SLC46A3, F5, UBR5, GRK3, B3GAT2, HSPG2, ANKRD28, CDKN2AIP, THUMPD1, GPAT3

Column: pcbi.1010761.s009.xlsx-Epi_GEMs-V1553
Genes (48): SLAMF9, GTF2IRD2, FAM184B, KRI1, MTMR4, HIPK2, ZNF468, DENND6A, RDH13, MRPS31, AGFG2, THAP5, NEK4, TOP2B, SMIM14, PRMT2IP, CRABP2, AASDH, KIAA0930, ASXL1, IL4I1, FUOM, UBR3, CSKMT, CAMTA2, WASHC4, C9orf72, CTC1, ZNF776, INAFM1, BORCS5, PANK3, PGAP1, UIMC1, PRPS1, TP53INP1, HCFC2, ZNF77, SOS1, IRF7, MARCKS, RUFY1, NPC1, PIGM, NSUN3, ASB7, SLC38A12, VCPKMT

Column: pcbi.1010761.s009.xlsx-Epi_GEMs-V1554
Genes (42): IKZF2, CCR2, BIRC3, ATM, RETN, NPRL3, KRABD5, CAPN7, UTY, ASS1, TTC38, NEK7, ZNF445, PBRM1, SFXN5, RNF113A, RRAGD, AMDHD2, ALKBH6, CRLF3, RDH13, CBX4, MT1H, CRTC2, DGCR8, TAOK2, KIF2A, ENDOV, FBXO11, LRRC75A, HELQ, AKAP7, CCDC126, KAT7, SLC27A3, DCAF8, SOX9, PDE4A, GGA3, ACLY, PRSS22, NRF1

Column: pcbi.1010761.s009.xlsx-Epi_GEMs-V1555
Genes (43): MIEF1, PCED1A, NFYA, PRKAB2, RBM14, PRKACA, GMEB1, RASA4, HCFC2, ZMYM5, NHSL2, ZNF385A, CEP126, LCE3D, ZNF121, H6PD, ZNF200, ATG2B, ADGRE2, AMPD2, TUBE1, ETS2, IL1R1, PLEKHH2, CDK11B, CTBP2, SELENOO, CORO7, NIN, MASP1, NEK5, KAT2B, SLFN13, SNX18, CHRNE, TOP2B, HES1, ZNF766, TOP2A, SERPINB4, TMLHE, SOCS3, SLC38A9

Column: pcbi.1010761.s009.xlsx-Epi_GEMs-V1556
Genes (44): SYNPO, ATG9A, SPIDR, MAP2K6, ANKHD1, ATP13A3, ZNF273, SRGAP2C, ZBTB24, MSH3, GNB4, NSG1, XRN1, CDKN1C, ABHD2, DDX3Y, TRIM41, DUSP2, ZNF544, NUDCD3, RMDN2, NIN, CLASP1, BLOC1S6, AGGF1, TLK1, FADS3, PPM1N, NAA40, MLLT3, SAMD4B, NF1, DPP8, KMT5C, CCL17, CCDC136, CLDN1, BMI1, PDGFA, DGCR8, FEZ1, LAYN, RHPN1, AMZ1

Column: pcbi.1010761.s009.xlsx-Epi_GEMs-V1557
Genes (43): NOMO1, SLC71A2, GPX1, EXOC4, MARK2, SFR1, POLL, LYRM9, KANSL2, REL, OGFRL1, ZC3H18, GAK, TUBB2A, TYMS, MZB1, ZNF652, ZNF550, RAI14, MYADM, SORL1, VPS13A, GABARAPL1, KAT8, P4HTM, RUNDC1, PTPN9, CMIP, OSBPL10, ARHGEF7, TRMT1, UCN, ANKRD28, KAT6B, SRGAP2B, MAP2K4, LTB, USP11, PLEKHA1, B4GALT5, LAMB1, MLLT3, QRSL1

Column: pcbi.1010761.s009.xlsx-Epi_GEMs-V1558
Genes (46): ABHD14A, SMARCC2, DHX38, TCEANC2, ZNF2, VPS41, ERGIC1, BTN3A3, ENC1, ZSCAN16, P2RY11, CXCL6, ZNF766, C5orf63, ZNF559, SULT2B1, ERCC5, POLG2, THBS1, HECA, DIDO1, TSPYL2, EPC2, DICER1, GRIPAP1, DSTYK, CPPED1, GIPR, SAMD10, COL14A1, KRIT1, ZFHX3, ALG11, STAC3, LRCH3, TBXAS1, DENND1A, LY96, CNOT11, FEM1A, PSMA6, SLC25A42, CCL18, NAA25, LHPP, SIRAL2

Column: pcbi.1010761.s009.xlsx-Epi_GEMs-V1559
Genes (46): NR2F1, RRP12, FMO4, CEP57, INPP5B, TBK1, IRF7, CD177, RFWD3, GMEB1, ATOSB, REM2, FBXO28, SPMIP8, VPS33B, ZNF384, TRIM14, ACTA2, SCGB1A1, GGA2, INPP5K, TMEM161B, BEX4, CLCN7, CEACAM6, SLC8B1, SLF1, MTO1, DDX39B, GBP3, ZNF526, RBM45, ZNF212, ACADSB, TMEM131, PDGFRA, LRCH3, PIAS3, TMF1, CSKMT, INTS8, NPW, LYST, CXCL11, ZZEF1, ZNF586

Column: pcbi.1010761.s009.xlsx-Epi_GEMs-V1560
Genes (46): ACTN1, FAM117B, CPNE8, MXI1, FGFBP3, PTPN9, ACADSB, LGALS9B, SZT2, ACSL6, KCNG1, INPP5B, ARHGAP35, SLC39A9, PTPRE, MAML2, CCR4, ORMDL3, TOM1, PXK, TSC22D2, RAB31, RNF216, URGCP, MCPH1, FYCO1, DTX3, RABL2B, IFITM10, EREG, TNRC6A, CAAP1, CXCL17, ZNF830, SEPSECS, LTB, UCHL1, SNAPC4, INTS3, IL1R2, TPP2, RAB12, PKIB, KDM7A, BKGD, OSBPL10

Column: pcbi.1010761.s009.xlsx-Epi_GEMs-V1561
Genes (42): PIK3C2B, CDKAL1, PITPNM1, TMEM191B, SCYL2, ZMAT3, TIRAP, UBA7, ZFC3H1, SPEN, C21orf91, RIC3, ZNF318, ID3, ZNF592, VPS52, NOTCH1, MYL9, MAN2B2, GKAP1, PAN3, CNNM2, GPR155, ATF7IP, ACOX1, PLCG2, BMAL1, B3GAT2, SPMIP8, AHI1, PROSER3, RALGDS, CABLES2, CCDC91, MEGF9, TPP2, ZNF461, PHLDB3, CD40, ZNF200, WHRN, KLHDC4

Column: pcbi.1010761.s009.xlsx-Epi_GEMs-V1562
Genes (43): RAD51D, CD96, ITPRID2, RAD1, ZFR, GPR68, PANK4, ZNF292, MMP7, CD200, GPR82, PRMT9, PRKCQ, PGPEP1, CCDC14, NCF4, CDK17, FGL2, DMXL1, CCDC18, OTUD7B, RMND5A, RIN2, BMF, QRICH1, PPP1R3F, SOX18, DOCK9, RBSN, PDE12, SOCS3, ANKRD37, CBLL1, SFI1, TMEM41B, STARD4, POLG, SETD5, PHC3, HIPK2, GLMN, RFFL, CALML3

Column: pcbi.1010761.s009.xlsx-Epi_GEMs-V1563
Genes (42): DDX39B, ULK1, ALDH3B1, ZBTB43, RGS14, AP1S3, ZNF440, GPATCH1, INPP5B, EEF1G, IL6ST, SLC7A6OS, KLHL9, ZNF646, TBC1D24, PITPNC1, FAM193B, RFX1, MSH3, TFF3, MON1B, CCDC91, MAD2L1, PRR7, REXO1, CDC14A, TRAPPC9, POU2F1, ZNF75A, PIBF1, TEP1, SORL1, BOLA2B, NEK8, ERCC6, RFX3, USP10, APC, PPM1L, DENND4A, ARID1B, SGSM3

Column: pcbi.1010761.s009.xlsx-Epi_GEMs-V1564
Genes (46): NOP9, UBA7, AKAP11, FAM110D, LUM, TMEM181, DCP2, BBIP1, SPRR2D, RNF220, MEI1, HENMT1, ANK3, UBE4A, HIF1AN, CNEP1R1, H2BC5, RAP1GDS1, CCDC97, SLC33A1, P4HA2, NOL12, THAP1, NFAT5, RHBDF2, MARCO, AHCYL2, SLC38A10, AMN1, ZNF430, IL6ST, ARID4A, ZNF324, ULK3, OAS2, SLC37A3, LRRC14, GOLM2, SMAD3, SLC6A6, SLFN12, KLHDC4, PLEK, TTC12, PLEKHN1, IL4R

Column: pcbi.1010761.s009.xlsx-Epi_GEMs-V1565
Genes (44): PARP6, ASAP1, DOP1A, ZNF12, KLHL9, PHF2, PRIMPOL, POLR2A, ESCO1, APOBEC3F, LY75, RENBP, HACD4, DCAKD, IKZF5, RRAD, PDPN, MADD, AZGP1, NLRX1, INTS15, STAB1, PTX3, RNF146, PAQR7, SAP30, ZNF875, ST3GAL5, BOLA2B, TGFBR1, R3HDM1, EEIG1, ZNF787, TLNRD1, RGS14, HAUS2, ERCC6, RDH11, WDR11, MPP1, TP53I11, FBXO9, BIRC3, INPP5K

Column: pcbi.1010761.s009.xlsx-Epi_GEMs-V1566
Genes (45): GABPA, PLBD1, CLMB, MEST, PDPR, NDOR1, DDIT3, TOB2, ASTE1, DNHD1, ZBTB24, LACTB, ABL2, RCOR3, JUN, ARFGEF1, PTTG1, PIEZO1, MMEL1, MRPL38, MIA2, CDH11, ATP6V0A1, HOMER1, RANGRF, CRACR2A, DCAF1, TAPBPL, KCNMB3, CRY1, PLCG1, MAP2K4, PM20D2, PPP1R12C, SIPA1L1, RBM10, ZRANB1, ASB1, PATZ1, MED16, CTTN, FBN1, FBLN7, XPO6, MTF1

Column: pcbi.1010761.s009.xlsx-Epi_GEMs-V1567
Genes (44): MED13, DNAJA4, SLC35E3, CEP120, PTCD3, PTCH1, CREM, KCNE1, CRYZL1, HPS3, SIN3B, STX16, CD300A, AKAP7, MBD6, MIS18BP1, ANKAR, FAM117B, SCAF4, COG1, SENP7, KIAA0040, SH3TC1, SIDT2, IRF9, MYOM2, NPEPPS, LLGL2, MAP7D3, CTSO, CDKAL1, BCAS1, FKBP4, NECTIN2, LIPE, ZNF101, NAPB, CCP110, VWA5A, YJU2B, NSUN5, ADAM28, RUNX3, ZNF251

Column: pcbi.1010761.s009.xlsx-Epi_GEMs-V1568
Genes (46): USP12, MORC3, HERC6, USP9Y, ZNF318, KRT16, IL1B, HNRNPLL, FURIN, APH1B, TRIB1, KPNA5, TMEM161B, PPP6R3, FGF7, CHM, UBXN2A, BAMBI, ZNF512, ARHGEF11, CLASP1, H2BC11, CCNG2, MGRN1, MT1G, ARHGAP27, TDP1, RORA, ABCC1, NGDN, PLCG2, WHAMM, FBXW4, INPP5F, REC8, IREB2, KIF2A, PSEN1, SNAI1, CHUK, ZNF227, NSUN6, PCMTD2, TMEM131, VRK3, KIF1B

Column: pcbi.1010761.s009.xlsx-Epi_GEMs-V1569
Genes (44): AOAH, GADD45A, RPS6KA3, KANK3, MAP1B, ACSS2, CATSPER2, CXorf38, KDM2A, TADA2B, B3GNT5, MMP12, FGD4, NPRL3, AMFR, FNDC1, NXF1, MMD, EPS15L1, CSNK2A2, PLCE1, CMTR1, CDKN1C, TPRG1, CEP162, AGA, XRN1, GABRP, IP6K1, VPS37B, ARID2, STAT2, TWIST2, PECAM1, ZNF689, TMCC3, SMPDL3A, SCAMP1, H4C8, VPS26B, PLCL2, POLM, ZNF451, DGKA

Column: pcbi.1010761.s009.xlsx-Epi_GEMs-V1570
Genes (49): PNPT1, HDAC10, HFE, SLC25A40, TMEM87B, IL1RAP, PHLDB3, TOR1AIP2, FOXP4, AFTPH, CD248, CD70, SULT1B1, CDK17, URGCP, APLNR, ADAM12, LAYN, MED1, SMAD5, CSTF2T, WDR76, C1orf21, USP19, CD83, SMIM5, MCM9, SMPD1, ZNF747, ZNF583, DNAAF9, ANKFY1, ASCL2, HBEGF, FOXN2, KLF12, DMTF1, HIPK2, SLC7A5, SLC12A6, NBPF12, PPFIBP1, C3, FZD10, IFITM1, JARID2, CFAP410, CCDC159, TMEM65

Column: pcbi.1010761.s009.xlsx-Epi_GEMs-V1571
Genes (47): RALGAPA1, CDS2, PRMT2IP, ARMC7, CHD1L, AK9, SUPV3L1, TMEM143, CBFA2T3, LYN, MAP3K7, KLHL28, PIBF1, RNF44, EPS8, C1R, TNFRSF10A, ANKS3, RGP1, NOL4L, NUP210, MGST2, ZNF518B, ATF2, FAM43A, CXXC1, ASS1, FAM221A, ACSS1, FGFBP1, KCTD18, ABCA7, IREB2, RPS6KA3, PIK3CA, RNFT1, INSL3, PWWP2A, PAQR6, COG8, YJU2B, ARL8A, LBH, COG2, PHC1, SMARCC2, DNAJC5

Column: pcbi.1010761.s009.xlsx-Epi_GEMs-V1572
Genes (45): TMEM45A, TBC1D20, DYRK1B, RAB11FIP2, THAP5, HGS, ATG16L1, NOTCH2, ZNF680, POLR2M, CFL2, STX3, TNS2, ESCO1, PLXDC2, CABIN1, ORMDL3, HEPHL1, DPP8, SNAP47, CATSPER1, TAPT1, C3orf62, TATDN2, CEP162, RAI14, HNRNPUL2, PNPLA6, RPS6KA4, USE1, FCGR1A, BANK1, TREM1, FURIN, PRICKLE4, GABBR1, CDK11A, FBXO44, HYPK, RAD17, TUBD1, BCL11A, RARA, SORBS2, ZMIZ1

Column: pcbi.1010761.s009.xlsx-Epi_GEMs-V1573
Genes (47): JSRP1, CNOT8, CDKN2AIP, CEP78, FBN1, PCNX4, PGGHG, SLC35E3, ZNF92, CCL4L2, NR2C1, NEMP2, WDR54, USP9Y, TIPE1, PROB1, ZNF548, NTRK2, RFX3, GATAD2A, AGPAT3, DIS3, VWA5A, TENT4A, LCN2, MAFK, VPS8, NAA16, DIDO1, NBR1, TYK2, CTSC, RFTN1, STAG3, RPP21, DICER1, LIPE, BRD10, DBF4B, ZNF487, ABHD5, NBL1, MORC3, BCAS3, RNF135, XPO6, MBNL3

Column: pcbi.1010761.s009.xlsx-Epi_GEMs-V1574
Genes (42): UBQLN2, ZNF318, ZBTB22, DNAAF9, PCNX2, PLXNB2, RBM34, ZNF426, ASNSD1, STX16, ANGEL2, SAP25, KRT7, UAP1, CHMP7, ZBTB1, ZDHHC18, INPP5K, CEP57, ZC3H8, TMEM204, KDM5C, EVI5L, MMP14, SERPINB8, NATD1, LRG1, TGFBI, CCDC170, NECTIN4, PHKG1, RAPGEF3, IKZF5, ZNF124, TUBD1, PPM1D, PPFIA1, FUCA1, THBS1, PLAGL2, CRISPLD2, APH1B

Column: pcbi.1010761.s009.xlsx-Epi_GEMs-V1575
Genes (39): CHST2, ZNRF1, RAB24, EBI3, ATP13A3, NSG1, MAML2, CNPPD1, KMT2C, SYMPK, ZNF571, TBC1D9, CEP135, RNF130, YY1AP1, NAA16, TUBGCP6, GCH1, PNPLA2, ZNF347, IRF9, ZSWIM8, PTGDS, VPS39, PCOLCE, SBNO2, ME2, MBTD1, VIRMA, SLC25A36, LLGL2, POLR1F, INSIG1, CCPG1, DCP1B, RP2, ZFYVE27, RCN3, RFFL

Column: pcbi.1010761.s009.xlsx-Epi_GEMs-V1576
Genes (47): AP1S3, DENND6B, ZNF302, FBXW7, PARP6, ITM2A, DEFB1, NCOA3, FEM1B, TOM1, HERC4, DAGLB, QRSL1, FBN1, CYP3A5, ARL8A, EEIG2, ATP6V1A, KPNA5, GALNT1, THAP7, KDM4B, CDK19, TRIM39, ATG16L2, TSPAN1, ZNF280B, MCOLN1, TRMT2B, AP3S2, CEP85L, CEP57, RPRD1B, LOXL1, GATD3, RND3, ZC3H18, GGT1, TMCC1, CLCN7, G0S2, MCM3AP, MRC1, TDRD3, GNG2, FSTL1, LIMS2

Column: pcbi.1010761.s009.xlsx-Epi_GEMs-V1577
Genes (44): FUCA1, BBC3, TMLHE, NSUN6, ANKRD27, TNFRSF4, ZNF77, LYPLAL1, SEMA6A, ENPP5, PAXBP1, MTMR6, BPGM, SLC71A2, NF1, ABLIM1, SHROOM1, CCNG2, HGS, ZHX2, NFE2L3, IDE, GRK5, RBM15, CXCL8, LMOD3, SETD6, CFAP20, ZFP91, FAM219B, CREB5, SWSAP1, APOOL, KMT5C, MYBL2, TLR5, FEM1C, TYK2, POLI, PBX2, IL32, RABEP2, EDEM3, TCTN3

Column: pcbi.1010761.s009.xlsx-Epi_GEMs-V1578
Genes (48): OLFM2, USPL1, SDS, RAB4B, VNN1, MINDY1, MACC1, SOX4, RRM2B, ZNF606, ALDH1A1, XPNPEP3, DCP1B, TENT4A, ERGIC1, PLVAP, CCDC88B, CD68, H2AZ1, PRPF39, ANKS3, POU5F2, MED15, HEATR5B, AMFR, NPHP3, ID4, CDK5RAP1, NSUN6, AKT3, NHERF2, ATXN2, MYL5, CCL2, HEXIM1, FBLN2, PCLAF, HIVEP2, GNG4, EXD3, RFX2, PRRT2, ZNF721, PARP4, TTC21B, CCDC50, URGCP, RNF24

Column: pcbi.1010761.s009.xlsx-Epi_GEMs-V1579
Genes (46): DGKQ, PI4KB, SERF1A, SOD2, TPRG1, PIK3CG, EXOC3, FAM217B, NUP50, ZNF514, FAM193B, PACS1, ACADSB, MON2, LAMA3, PTPRG, CBLL1, CHML, MTHFSD, CD79A, AJM1, ZNF677, CLSTN3, COCH, TCTA, ECE1, KMT2B, ZNF280C, THAP12, TUBGCP5, TCFL5, RP2, ORMDL3, LYN, FBXO44, IFITM10, RFXAP, EVI5L, PTPRJ, ARL5B, ATP10A, RASSF3, LRRC28, CPEB3, AP3M2, PMAIP1

Column: pcbi.1010761.s009.xlsx-Epi_GEMs-V1580
Genes (46): DUSP16, C18orf32, CXCL1, GCNT1, S100PBP, DDX10, MEF2A, GPANK1, TCIM, PPIAL4G, BCDIN3D, TYW1B, DCTN4, STX16, DOCK9, CFAP410, NUP214, WIPF2, VPS8, PRKCD, THUMPD1, JCHAIN, CBX7, DCAF1, GBP1, ERCC6L2, HHEX, SEMA7A, FBXL4, H3-5, SIRAL2, USP36, AGO3, MTMR1, GSK3B, SRGAP2, KRT13, TULP4, PRR12, CEP162, PCSK1N, PGPEP1, RIF1, SDC2, TSLIG3B, LYAR
